Paper: PMC9943750
Gene lists read by software from the paper's tables and supplementary files (Rummagene). Names were converted to human gene symbols, whatever the organism studied; row order is not kept.

Column: EMS177405.pdf-1-Unnamed_0
Genes (5): DDX31 MADD PCSK1 SGSM2 STARD10
